Paper: PMC9437562 (part 3 of 6)
Gene lists read by software from the paper's tables and supplementary files (Rummagene). Names were converted to human gene symbols, whatever the organism studied; row order is not kept.

Column: can-21-3836_suptable_4_suppst4.xlsx-Secretory-Unnamed_0; can-21-3836_suptable_4_suppst4.xlsx-Secretory-gene
Caption: Click here for additional data file
Genes (149): ABTB2 ACP5 ALOX15B ALOX5AP ALPL ANKRD28 ANXA2 AQP3 ARL17A ARL17B AZGP1 BMPR1B C11orf96 CABCOCO1 CATSPERB CCL2 CCL20 CCN1 CCN2 CD44 CD52 CD63 CDKN1A CEACAM6 CEBPD CH25H CLDN1 CLDN18 CMTM8 CNKSR3 CSF3 CSF3R CSTB CTSS CXCL1 CXCL8 CYP1B1 DMBT1 DPP4 DUSP1 EGR1 EML4 ENPP2 EPB41L4A F3 FABP4 FCER1G FMO2 FOS FOXN3 FRAS1 FTH1 FTL GADD45G GLS GPNMB GRAMD2B HES1 HIVEP2 ICAM4 ID1 IER2 IGFBP7 IMMP2L INPP4B ITGAX JUN JUNB KIAA1217 LAMP3 LAPTM5 LCN2 LIF LIMCH1 LPCAT1 LYN MAML2 MARCHF3 MET MGP MIB1 MMP7 MS4A15 MSLN MSMB MSR1 MT-ATP6 MT-CO1 MT-CO2 MT-CO3 MT-CYB MT-ND1 MT-ND2 MT-ND3 MT-ND4 MT2A NAPSA NFIA NFKBIA NNMT NPC2 NT5C2 NTM NTN1 OLR1 PACSIN2 PTPRD RAD51B RASSF9 RNASE10 RND1 ROBO2 RPS19 RPS9 RTKN2 S100A6 S100A9 SCD SCGB1A1 SDC4 SDR16C5 SERPINA1 SFN SFTA2 SFTPA1 SFTPA2 SFTPC SFTPD SGPP2 SHROOM3 SLC11A1 SLC25A44 SLC34A2 SLC6A14 SORBS2 SPDYE2 SPSB1 STK17B TAGLN2 TANC2 TFF3 TM4SF1 TMEM163 TMEM190 TNIP3 TSPO TXNDC17 TYROBP ZDHHC9

Column: can-21-3836_suptable_5_suppst5.xlsx-AT2-gene
Caption: Click here for additional data file
Genes (128): ABCA3 ABCC9 ACADL ACOXL ACSL4 ADGRF5 AFF3 AGBL1 AGR2 ALPL ANK3 AQP3 ARHGEF38 BMP1 C16orf89 C3 C4BPA CA2 CACHD1 CACNB4 CCDC141 CD63 CFTR CHI3L2 COLEC12 CSF3R CST3 CTSH CXCL17 CYB5A DCC DLC1 DLG2 EEF1A1 EFNA5 EPHX1 ERBB4 FABP5 FGFR2 FNIP2 FOS FOXP2 FTL GKN2 GLCCI1 GLS GSTP1 HHIP HMGCS1 IL20RA ITGB6 KCNJ15 LAMP3 LHFPL3 LHFPL6 LMO3 LRRK2 MACROD2 MALL MID1IP1 MSMO1 MT-ATP6 MT-CO1 MT-CO2 MT-CO3 MT-CYB MT-ND1 MT-ND3 NALF1 NAPSA NECAB1 NPC2 NPM1 NTN4 NUPR1 P3H2 PARM1 PCDH9 PDE4D PGC PID1 PIGR PLA2G1B PRKD1 PRKG1 PTGFR PTMA PTPN13 PTPRD PTPRG RASGRF1 RNASE1 RPL21 RPL23A RPL3 RPL34 RPS18 S100A14 SCD SCN1A SCTR SDC4 SFTPA1 SFTPA2 SFTPB SFTPC SFTPD SLC22A3 SLC34A2 SLC46A2 SLC4A4 SLC7A2 SLPI SORBS1 SORBS2 SOX5 STEAP1B TCIM TFPI TMEM163 TNIK TOX TTN VEPH1 WFDC2 WIF1 XPO5 ZNF385B

Column: can-21-3836_suptable_5_suppst5.xlsx-AlveolarMacrophages-V1
Caption: Click here for additional data file
Genes (192): ABCC3 ABCG1 ABHD5 ACP5 ACSM3 ADTRP ALDH1A2 ALOX5 ALOX5AP ANXA1 APBB1IP APOE AQP9 ARHGAP15 ARHGAP18 ARHGAP6 ARL15 ARSG ASAP1 ATP10A ATP2B1 AXL B3GNT5 BRCA2 C1QA C1QB C1QC CAMK1D CCDC18 CCDC88A CD37 CD53 CD5L CD68 CD83 CD86 CENPP CHCT1 CHN2 CHRM3 CHST11 CLEC12A CLEC7A CPED1 CPVL CREB5 CSF2RA CTSC CTSS CXCL3 CYP27A1 DDX60L DOCK10 DOCK8 DTNA ELMO1 ENTPD1 EPB41L3 ESR1 FBP1 FCGR2A FCRL1 FGD2 FHAD1 FILIP1L FLI1 FMNL2 FN1 FOXO1 FRMD4A GAS2L3 GAS7 GK GLDN GLIPR2 GPCPD1 GPNMB GPRIN3 GRN HAVCR2 HCK HLA-DQA1 HLA-DRB1 HRH1 IFI44L IFIT3 IL18 IL1RAP INHBA IQGAP2 ITGAX ITGB8 ITIH5 JAKMIP2 JAML KCNE1 KCNMA1 KLHL29 KMO KYNU LAMB1 LAPTM5 LCP1 LDLRAD4 LIPA LPCAT2 LSAMP LST1 LY86 LYZ MACC1 MARCHF1 MARCO MCF2L2 MCTP1 MDM2 MEGF9 MITF MKRN3 MME MMP19 MNDA MOB3B MOGAT1 MRC1 MSR1 MX2 MYO1F NABP1 NCEH1 NIBAN1 NPL NRP1 NRP2 OLR1 OVCH1 PAG1 PCED1B PCOLCE2 PDE3B PDE4B PDE7B PELI1 PIK3R5 PLAUR PLXDC2 PPARG PRAM1 PTPN22 PTPRC RARRES1 RBPJ RTN1 SAMD4A SAMSN1 SEMA3C SERPINI2 SFMBT2 SLC11A1 SLC1A3 SLC4A8 SLC8A1 SLC8B1 SLCO2B1 SNX10 SPI1 SPOCD1 SPOCK3 SRGN STAC SYK TAGLN TBXAS1 TFEC TFRC TGFBI TNFAIP2 TPRG1 TRHDE TRPS1 TYMP TYROBP UBASH3B UBE2E2 VAV3 VGLL3 VSIG4 WDFY4 WDR49 WIPF1 ZEB2 ZNF804A

Column: can-21-3836_suptable_5_suppst5.xlsx-AlveolarMacrophages-gene
Caption: Click here for additional data file
Genes (193): ABCC3 ABCG1 ABHD5 ACP5 ACSM3 ADTRP ALDH1A2 ALOX5 ALOX5AP ANXA1 APBB1IP APOE AQP9 ARHGAP15 ARHGAP18 ARHGAP6 ARL15 ARSG ASAP1 ATP10A ATP2B1 AXL B3GNT5 BRCA2 C1QA C1QB C1QC CAMK1D CCDC18 CCDC88A CD37 CD53 CD5L CD68 CD83 CD86 CENPP CHCT1 CHN2 CHRM3 CHST11 CLEC12A CLEC7A COLEC12 CPED1 CPVL CREB5 CSF2RA CTSC CTSS CXCL3 CYP27A1 DDX60L DOCK10 DOCK8 DTNA ELMO1 ENTPD1 EPB41L3 ESR1 FBP1 FCGR2A FCRL1 FGD2 FHAD1 FILIP1L FLI1 FMNL2 FN1 FOXO1 FRMD4A GAS2L3 GAS7 GK GLDN GLIPR2 GPCPD1 GPNMB GPRIN3 GRN HAVCR2 HCK HLA-DQA1 HLA-DRB1 HRH1 IFI44L IFIT3 IL18 IL1RAP INHBA IQGAP2 ITGAX ITGB8 ITIH5 JAKMIP2 JAML KCNE1 KCNMA1 KLHL29 KMO KYNU LAMB1 LAPTM5 LCP1 LDLRAD4 LIPA LPCAT2 LSAMP LST1 LY86 LYZ MACC1 MARCHF1 MARCO MCF2L2 MCTP1 MDM2 MEGF9 MITF MKRN3 MME MMP19 MNDA MOB3B MOGAT1 MRC1 MSR1 MX2 MYO1F NABP1 NCEH1 NIBAN1 NPL NRP1 NRP2 OLR1 OVCH1 PAG1 PCED1B PCOLCE2 PDE3B PDE4B PDE7B PELI1 PIK3R5 PLAUR PLXDC2 PPARG PRAM1 PTPN22 PTPRC RARRES1 RBPJ RTN1 SAMD4A SAMSN1 SEMA3C SERPINI2 SFMBT2 SLC11A1 SLC1A3 SLC4A8 SLC8A1 SLC8B1 SLCO2B1 SNX10 SPI1 SPOCD1 SPOCK3 SRGN STAC SYK TAGLN TBXAS1 TFEC TFRC TGFBI TNFAIP2 TPRG1 TRHDE TRPS1 TYMP TYROBP UBASH3B UBE2E2 VAV3 VGLL3 VSIG4 WDFY4 WDR49 WIPF1 ZEB2 ZNF804A

Column: can-21-3836_suptable_5_suppst5.xlsx-Secretory-V1
Caption: Click here for additional data file
Genes (36): AGR3 APOD ARHGAP42 BMP6 BMPR1B BPIFB1 CFH CLIC6 CLU CP ELAPOR1 ELF3 FMO2 GDF15 HES1 INPP4B INSR KIAA1217 KLK11 LCN2 MET MGP NHS NTN1 RNASE11 SCGB1A1 SCGB3A1 SCGB3A2 SERPINF1 SSR4 STEAP4 TIMP1 TMC5 TMEM45A VTCN1 WWTR1

Column: can-21-3836_suptable_5_suppst5.xlsx-Secretory-gene
Caption: Click here for additional data file
Genes (53): AGR3 APOD ARHGAP42 BMP6 BMPR1B BPIFB1 C16orf89 CFH CFTR CLIC6 CLU CP CXCL17 CYB5A ELAPOR1 ELF3 FMO2 FNIP2 FOLR1 GDF15 HES1 INPP4B INSR KIAA1217 KLK11 LCN2 MACROD2 MET MGP MT-CO3 NHS NIBAN1 NTN1 PIGR PTPN13 PTPRD RNASE1 RPL34 SCGB1A1 SCGB3A1 SCGB3A2 SERPINF1 SFTPB SLC22A3 SLPI SSR4 STEAP4 TIMP1 TMC5 TMEM45A VTCN1 WFDC2 WWTR1

Column: can-21-3836_suptable_5_suppst5.xlsx-Fibroblasts-V1
Caption: Click here for additional data file
Genes (211): A2M ABCA6 ABCA8 ABCA9 ABI3BP ACTA2 ADAMTS12 ADGRB3 ADH1B AEBP1 AKAP12 ANGPT1 ANK2 ANO1 ANTXR1 ANXA11 BACH2 BCL2 BGN BMP5 BMPER BNC2 C1R C7 CACNA1C CACNA1D CACNA2D1 CACNB2 CADM2 CALD1 CASS4 CCBE1 CCDC102B CCDC39 CCN2 CDH11 CDH13 CES1 CFD CLMP COL16A1 COL1A1 COL1A2 COL21A1 COL3A1 COL4A1 COL5A1 COL5A2 COL6A1 COL6A2 COL6A3 COL6A6 CRIM1 CRISPLD2 CYP7B1 DACH1 DCLK2 DCN DKK3 DLGAP1 DOCK4 DOK6 DPT DPYSL3 DSCC1 DUSP11 EBF1 EDA EDNRA ELN EMILIN1 EMP3 ENOX1 EPB41L2 FAT3 FBLN1 FBN1 FBXL7 FGF7 FHL1 FIBIN FRAS1 FRMD6 G0S2 GPC3 GPC6 GPX3 GRIA1 GRK5 GUCY1A1 HEG1 HMCN1 HSD11B1 IGFBP5 IGFBP7 ITGA1 ITGA2 ITGA8 ITGBL1 JUN KAZN KCNQ5 KCTD16 LAMA2 LAMA4 LBH LGALS1 LMCD1 LTBP1 LTBP2 LUM LURAP1L MAGI2 MALRD1 MEIS1 MEOX2 MFAP4 MMP2 MOXD1 MSRB3 MYH10 MYLK NAV3 NBL1 NCALD NCAM2 NEGR1 NFATC2 NKD1 NTNG1 NUAK1 OLFML3 PALLD PAPSS2 PCDH7 PCOLCE PCSK5 PDE1C PDGFRB PDLIM3 PDZRN3 PIEZO2 PKNOX2 PLAC9 PLEKHH2 PLPP1 PLPP3 PMP22 PPARGC1A PPP1R14A PRDM6 PRELP PREX2 PRICKLE1 PRKCB PRR16 PRRX1 PTGDS PTGIR PTPRQ RARRES2 RERG RGCC RHOJ ROBO1 ROBO2 ROR2 RUNX1T1 RYR2 S100A4 SAMD5 SCN7A SERPINE1 SERPING1 SETBP1 SGCD SGIP1 SH3RF3 SLC9A9 SLIT2 SLIT3 SNCA SOD3 SPARC SPARCL1 STEAP2 SUGCT SULF1 SVEP1 SYN3 TBX2 TCF21 TCF4 TGM2 THBS1 TIMP3 TMEM108 TMEM176B TNC TNFRSF19 TPM2 TRPC6 TSHZ2 TSHZ3 UACA UNC5C VEGFC VIM ZEB1 ZFPM2 ZNF521

Column: can-21-3836_suptable_5_suppst5.xlsx-Fibroblasts-gene
Caption: Click here for additional data file
Genes (251): A2M ABCA6 ABCA8 ABCA9 ABI3BP ACTA2 ADAMTS12 ADGRB3 ADH1B AEBP1 AKAP12 ANGPT1 ANK2 ANO1 ANTXR1 ANXA1 APOD ARHGAP6 ASAP1 AXL BACH2 BCL2 BGN BICC1 BMP5 BMPER BNC2 C1R C7 CACNA1C CACNA1D CACNA2D1 CACNB2 CADM2 CALD1 CASS4 CCBE1 CCDC102B CCDC39 CCN1 CCN2 CDH11 CDH13 CES1 CFD CFH CLMP COL16A1 COL1A1 COL1A2 COL21A1 COL3A1 COL4A1 COL5A1 COL5A2 COL6A1 COL6A2 COL6A3 COL6A6 CPED1 CREB5 CRIM1 CRISPLD2 CYP7B1 DACH1 DCC DCLK2 DCN DKK3 DLC1 DLG2 DLGAP1 DOCK4 DOK6 DPT DPYSL3 DTNA DUSP1 EBF1 EDA EDNRA ELMO1 ELN EMILIN1 EMP3 ENOX1 EPB41L2 FAT3 FBLN1 FBN1 FBXL7 FGF14 FGF7 FHL1 FIBIN FMO2 FN1 FOXO1 FRAS1 FRMD6 G0S2 GAS7 GPC3 GPC6 GPX3 GRIA1 GRK5 GUCY1A1 HEG1 HMCN1 HSD11B1 IGFBP5 IGFBP7 INPP4B ITGA1 ITGA2 ITGA8 ITGBL1 JUN KAZN KCNQ5 KCTD16 LAMA2 LAMA4 LAMB1 LBH LGALS1 LHFPL6 LMCD1 LSAMP LTBP1 LTBP2 LUM LURAP1L MAGI2 MALRD1 MEIS1 MEOX2 MFAP4 MGP MME MMP2 MOXD1 MSRB3 MYH10 MYLK NAV3 NBL1 NCALD NCAM2 NEGR1 NFATC2 NKD1 NRP1 NTNG1 NUAK1 OLFML3 PALLD PAPSS2 PCDH7 PCOLCE PCSK5 PDE1C PDGFRB PDLIM3 PDZRN3 PHLDB2 PIEZO2 PKNOX2 PLAC9 PLCE1 PLEKHH2 PLPP1 PLPP3 PLXDC2 PMP22 PPARGC1A PPP1R14A PRDM6 PRELP PREX2 PRICKLE1 PRKCB PRKD1 PRKG1 PRR16 PRRX1 PTGDS PTGIR PTPRD PTPRQ RARRES1 RARRES2 RBMS3 RERG RGCC RHOJ ROBO1 ROBO2 ROR2 RUNX1T1 RYR2 S100A4 SAMD4A SAMD5 SCN7A SDK1 SERPINE1 SERPING1 SETBP1 SGCD SGIP1 SH3RF3 SLC9A9 SLIT2 SLIT3 SNCA SOD3 SPARC SPARCL1 SRGN STEAP2 SUGCT SULF1 SVEP1 SYN3 TBX2 TCF21 TCF4 TGM2 THBS1 TIMP1 TIMP3 TMEM108 TMEM176B TNC TNFRSF19 TNIK TPM2 TRPC6 TSHZ2 TSHZ3 UACA UNC5C VEGFC VGLL3 VIM ZEB1 ZEB2 ZFPM2 ZNF521

Column: can-21-3836_suptable_5_suppst5.xlsx-Macrophages-gene
Caption: Click here for additional data file
Genes (354): ABCC3 ABCG1 ABHD5 ACP5 ACSM3 ACTB ACTG1 ADAM19 ADAM28 ADTRP AIF1 ALOX5 ALOX5AP ANXA1 ANXA2 AOAH APBB1IP APOC1 APOE AQP9 ARHGAP15 ARHGAP18 ARHGDIB ARL15 ARSG ASAP1 ATP10A ATP1B3 ATP2B1 ATP8B4 AXL B2M B3GNT5 BCL11A BCL2 BIRC3 BST2 C1QA C1QB C1QC C5AR1 CALR CAMK1D CAPG CCDC88A CCL18 CCL3 CCR6 CCR7 CD14 CD163 CD1C CD1E CD36 CD37 CD52 CD53 CD5L CD63 CD68 CD74 CD83 CD86 CD9 CDH20 CDH23 CEBPB CENPP CEP128 CES1 CFD CFL1 CHCT1 CHN2 CHST11 CLEC10A CLEC12A CLEC7A CORO1A COTL1 CPED1 CPVL CREB5 CRIP1 CSF2RA CST3 CSTB CTSB CTSC CTSL CTSS CTSZ CXCR4 CYBA CYP27A1 DDX60L DOCK10 DOCK8 DTNA DUSP6 EEF1A1 ELMO1 ELOB EMP3 ENTPD1 EPB41L2 EPB41L3 F13A1 FABP4 FBP1 FCER1A FCER1G FCGR1A FCGR2A FCGR2B FCGR3A FCN1 FGD2 FGL2 FILIP1L FLI1 FMNL2 FOLR2 FOXO1 FPR1 FPR3 FRMD4A FTH1 FTL FYB1 FYN GAPDH GAS2L3 GAS7 GK GLDN GLIPR2 GLUL GNG2 GPCPD1 GPNMB GPR183 GPRIN3 GRN H2AZ1 HAVCR2 HCK HCST HDAC9 HLA-A HLA-B HLA-C HLA-DMB HLA-DPA1 HLA-DPB1 HLA-DQA1 HLA-DQA2 HLA-DQB1 HLA-DQB2 HLA-DRA HLA-DRB1 HLA-DRB5 HRH1 HSP90AA1 HSP90AB1 HSP90B1 HSPA1A HSPA8 HSPB1 ID2 IFI27 IFI44L IFI6 IGSF6 IL18 IL1B IL1RAP INHBA IQGAP2 IRF8 ISG15 ITGA4 ITGAX ITGB2 ITM2B JAML KCNE1 KCNMA1 KLF6 KLHL29 KMO KYNU LAPTM5 LCP1 LDLRAD4 LGALS1 LGALS3 LGALS3BP LILRB4 LIPA LPCAT2 LPL LSAMP LST1 LTB LY6E LY86 LYZ MAFB MARCHF1 MARCO MCF2L2 MCTP1 MDM2 MEF2C MEGF9 MERTK MITF MKRN3 MME MNDA MOB3B MOGAT1 MRC1 MS4A4A MS4A6A MSR1 MT-CO1 MT-CO2 MT-CO3 MT-CYB MT-ND1 MT-ND2 MT-ND3 MT-ND4 MX2 MYO1F NABP1 NCEH1 NIBAN1 NPC2 NPL NR4A3 NRP1 NRP2 NUPR1 OLR1 P2RY13 P2RY14 PAG1 PCED1B PDE3B PDE4B PDE7B PDK4 PELI1 PFN1 PIK3R5 PLA2G4A PLAC8 PLAUR PLEK PLIN2 PLXDC2 PPARG PPM1G PRAM1 PRDX1 PRKCB PSAP PTMA PTPN22 PTPRC RBP4 RBPJ RETN RGCC RGS1 RHOH RIPOR2 RNASE6 RPL21 RPL3 RPL34 RPS18 RPS3A RPSA RTN1 RUNX3 S100A10 S100A11 S100A4 S100A6 S100A8 S100A9 SAMD4A SAMSN1 SCD SEMA3C SERPINA1 SERPINB9 SERPING1 SFMBT2 SH3BGRL3 SLC11A1 SLC1A3 SLC25A5 SLC4A8 SLC8A1 SLC8B1 SLC9A9 SLCO2B1 SNX10 SPI1 SRGN ST18 ST6GAL1 ST8SIA4 STAC STEAP1B STMN1 SYK TAGLN TBXAS1 TFEC TFRC TGFBI TMEM176B TMSB10 TNFAIP2 TPRG1 TREM1 TREM2 TRHDE TRPS1 TUBA1B TUBB TXN TYMP TYROBP UBASH3B UBE2E2 VAV3 VCAN VIM VMO1 VSIG4 WARS1 WDFY4 WDR49 WIPF1 ZEB1 ZEB2 ZNF804A

Column: can-21-3836_suptable_5_suppst5.xlsx-AT1-gene
Caption: Click here for additional data file
Genes (188): ABCA1 ABCA8 ABI3BP ACTB ACTG1 ADIRF AGER ANKRD1 ANOS1 ANXA2 ANXA3 AQP4 ARHGAP42 ARHGEF26 ATF7IP2 ATP10A ATP13A4 ATP1B1 BDNF BMPR1B CADM1 CALR CAPN13 CAV1 CAV2 CAVIN2 CCBE1 CCDC85A CCN1 CCN2 CD55 CD9 CEACAM6 CLDN18 CLDN4 CLEC19A CLIC3 CLIC5 CNKSR3 CNTN6 COL12A1 COL4A1 COL4A2 COL4A3 COL4A4 COL8A1 CPED1 CPM CRIP1 CRYAB CST6 CYP4B1 DIAPH3 DLC1 DNAH11 DOCK4 DUSP1 EMP2 ENTREP1 EPB41L3 EPB41L5 EPCAM ERRFI1 EYA4 FILIP1 FLRT3 FMO2 FOLR1 FRAS1 FYB2 GADD45B GALNT13 GALNT18 GAS6 GGTLC1 GJA1 GKN2 GLCCI1 GPC5 GPC6 GPM6A GPRC5A GRK5 GSTP1 HEG1 HOMER1 HOPX HS3ST5 HSP90AB1 ICAM1 ID1 ID3 IGFBP7 IL18 ITLN2 ITM2B JUN KCNIP1 KCNMB1 KCNT2 KHDRBS2 KLF6 KLK11 KRT18 KRT19 KRT7 KRT8 LAMA3 LAMB3 LAMC2 LBH LGALS3 LGALS3BP LIN7A LIPH LMO7 LY6E MAGI2 MAP2 MID1 MS4A15 MSLN MSRB3 MYL9 MYO16 NCKAP5 NCOA7 NDRG1 NEBL NEDD9 NGF NRG1 NRG3 NTM PAPSS2 PDPN PDZK1IP1 PGM1 PHLDB2 PLAC8 PLCE1 PLCL1 PPARGC1A PRDX1 PRICKLE1 PTPRQ RANBP17 RASSF8 RBMS3 RGCC RGS6 RNASE1 ROR1 RTKN2 S100A10 S100A4 S100A6 SAMD4A SCD5 SCEL SDC4 SEMA3E SEMA5A SH3RF2 SLC2A3 SLC30A4-AS1 SLC39A8 SPARC SPOCK2 SRPX2 ST6GALNAC5 SYT1 TACSTD2 TGFB2 THSD7A TIMP3 TMC5 TMEFF2 TMTC2 TNFRSF12A TSPAN13 TUBA1A TUBA1B TUBB TUBB4B VEGFA VEPH1 ZSCAN31

Column: can-21-3836_suptable_5_suppst5.xlsx-Endothelial-gene
Caption: Click here for additional data file
Genes (321): A2M ABI3BP ACKR1 ACTB ACVRL1 ADAMTS9 ADGRF5 ADGRL2 ADGRL3 ADGRL4 ADIRF AFAP1L1 AFF3 AKAP12 ANO2 ANXA1 APLN APLNR AQP1 ARHGAP18 ARHGAP29 ARHGAP6 ARL15 ASAP1 ATP1B3 B2M BAALC BACH2 BMPER BST2 BTNL9 C7 CA4 CACNA2D1 CALCRL CALD1 CALR CAV1 CAV2 CAVIN2 CCDC85A CCL23 CD14 CD34 CD36 CD74 CD83 CD93 CDH13 CDH5 CEMIP2 CFL1 CLDN5 CLEC14A CLU CNTNAP3B COL4A1 COL4A2 CPE CREB5 CRIM1 CSGALNACT1 CTNNAL1 CX3CL1 CXCL12 CYYR1 DACH1 DCLK2 DEPP1 DIPK2B DKK2 DLL4 DOCK4 DPYSL3 DUSP1 DYSF ECSCR EDA EDIL3 EDN1 EDNRB EFNB2 EGFL7 ELMO1 EMCN EMP1 EMP3 ENG ENPP2 ENTPD1 EPAS1 EPB41L2 ERG ESAM ESM1 ETS1 EXOC6 FAM167B FBXL7 FCN3 FLI1 FLT1 FLT4 FMNL2 FOXF1 FOXO1 FSTL4 FYN GALNT18 GAPDH GAS6 GBP1 GBP4 GIMAP7 GJA4 GJA5 GNA14 GNG11 GPIHBP1 GPX3 GRAPL GRB10 GRK5 GRM8 HDAC9 HECW2 HEG1 HES1 HEY1 HLA-A HLA-B HLA-C HLA-DPA1 HLA-DPB1 HLA-DQA1 HLA-DQA2 HLA-DRA HLA-DRB1 HLA-DRB5 HLA-E HPGD HSPA5 HYAL2 ICAM2 ID1 ID2 ID3 IDO1 IFI27 IFI44L IFIT1 IFIT3 IGFBP3 IGFBP4 IGFBP7 IL1R1 IL32 IL33 IL7R ISG15 ITGA1 ITGA6 ITIH5 ITM2A ITM2B JAM2 JUN KALRN KCNMB4 KDR KHDRBS2 KIAA1217 KIT LAMA4 LDB2 LGALS1 LHFPL6 LIFR LMCD1 LRRC32 LY6E LYVE1 MARCKS MARCKSL1 MEF2C MEIS1 MEIS2 MGP MMRN1 MMRN2 MSRB3 MT2A MYCT1 MYLK NAV3 NCALD NDRG1 NFATC2 NHERF2 NNMT NOSTRIN NOTCH4 NOX4 NRG3 NRP1 NRXN3 NUAK1 PALMD PAPSS2 PCDH17 PCED1B PDE10A PDE1C PDE3B PDE4B PDK4 PIK3R3 PKHD1L1 PLAT PLCB1 PLCB4 PLCXD3 PLEKHG1 PLK2 PLPP1 PLPP3 PODXL POSTN PPP1R16B PRDM1 PREX2 PRICKLE2 PRKG1 PRSS23 PTGDS PTGIS PTMA PTPRB PTPRG RAMP2 RAMP3 RAPGEF4 RASGRP3 RGCC RGS5 RHOJ RNASE1 ROBO4 RTN1 RUNX1T1 S100A4 S100A6 SAMD5 SELP SEMA3A SEMA6A SERPINE1 SERPINE2 SETBP1 SH3RF3 SHANK3 SLC12A2 SLC6A4 SLC9A9 SLCO2A1 SNTG2 SOCS3 SORBS1 SOSTDC1 SPARC SPARCL1 SPC25 SRGN SRPX ST6GAL1 ST6GALNAC3 ST8SIA6 STC1 STXBP6 SULF1 SYN3 SYNPO2 TBX2 TBXAS1 TCF4 TCIM TFPI TFPI2 TGFBR3 TGM2 THBD THSD7A TIE1 TIMP1 TIMP3 TLL1 TM4SF1 TMEM100 TMEM178B TMSB10 TMTC1 TNFRSF4 TNFSF10 TOX2 TSHZ2 TSPAN7 TUBA1A TUBA1B TUBB UACA VAV3 VCAM1 VEGFC VIM VWF WARS1 ZEB1 ZFPM2 ZNF331 ZNF385D ZNF521

Column: can-21-3836_suptable_5_suppst5.xlsx-Ciliated-gene
Caption: Click here for additional data file
Genes (239): ABCA13 ADAM12 ADGB AGBL4 AGR2 AGR3 ANGPTL1 ANKFN1 ANKRD37 ANO4 APOD ARHGAP18 ARHGAP42 ARMC3 B3GNT5 B4GALNT3 BASP1 BICC1 BMPR1B C11orf16 C1orf87 C21orf58 C22orf15 C5AR1 C6orf118 C7orf57 C8orf34 CABCOCO1 CACNA1D CAPS CAPSL CCDC17 CCDC170 CCDC30 CCDC39 CCDC60 CCDC78 CD38 CDHR3 CDHR4 CEP126 CEP128 CES1 CFAP144 CFAP157 CFAP210 CFAP221 CFAP276 CFAP299 CFAP43 CFAP46 CFAP47 CFAP52 CFAP53 CFAP54 CFAP69 CFAP70 CFAP73 CFAP90 CFAP95 CFAP96 CHN2 CHST9 CIBAR2 CIMAP3 CIMIP1 CIMIP2B CLDN3 CLEC19A CLIC6 CLXN CNTNAP3B COL21A1 CRIP1 CSGALNACT1 CTSS DAW1 DCDC1 DNAAF1 DNAH11 DNAH12 DNAH3 DNAH5 DNAH6 DNAH7 DNAH9 DNAI1 DNAI2 DNAI4 DNAI7 DOC2A DPP10 DRC1 DRC3 DTHD1 DYNLRB2 DYNLT5 ECRG4 ECT2L ELF3 ENKUR ENOX1 ERICH3 ESRRG EYA2 FABP6 FAM13C FAM216B FAM81B FANK1 FGF14 FHAD1 FHOD3 FOXJ1 FOXP2 FRMPD2 FTO FYB2 GLIS3 GNA14 GPC3 GRIK2 GRM5 GSTA1 GULP1 HHLA2 HNF4G HOATZ HS6ST2 HSP90AA1 HSP90AB1 HYDIN IGFBP2 IGFBP5 IGFBP7 IL20RA ITGB8 KCNE1 KCNIP4 KCNMB2 KIAA1217 KIF26B KLHL32 LAMA2 LDLRAD1 LDLRAD4 LGR4 LMNTD1 LPAR3 LRRC46 LRRIQ1 MALRD1 MAP1B MAPK10 MCF2L2 MEIS2 MID1 MNS1 MROH9 MS4A8 NCALD NEGR1 NEK10 NELL2 NPAS3 NRXN3 NTN1 ODAD2 OSBPL6 PACRG PALLD PALMD PCDH17 PCSK1N PCSK5 PDE4D PLAC8 PLCB4 POU2AF1 PPP1R42 PRDM11 PRICKLE2 PRR29 PRUNE2 PTPRT PTRH1 RARB RIPOR2 ROPN1L RP1 RSPH1 RSPH9 RYR2 SAXO2 SCGB2A1 SDK1 SEMA3A SEMA3C SERPINF1 SERPINI2 SETBP1 SH3RF3 SHISA6 SNCAIP SNTN SORBS2 SOX5 SPAG16 SPAG17 SPAG6 SPAG8 SPATA17 SPEF2 SPMIP6 SPOCK3 STK33 SYNPR SYT8 TEKT1 TMC5 TMEM190 TMEM212 TMEM232 TMTC2 TNFRSF19 TOX TPPP3 TSHZ2 TSPAN1 TSPAN19 TTC23L TTC29 TUBA1A TUBB4B VWA3A VWA3B WDR49 ZBBX ZMYND10

Column: can-21-3836_suptable_5_suppst5.xlsx-TCells-gene
Caption: Click here for additional data file
Genes (115): ACTB ALOX5AP AOAH APBB1IP ARHGAP15 ARHGDIB B2M BCL11B BCL2 BST2 CCL4 CCL5 CD2 CD247 CD37 CD3D CD3E CD48 CD52 CD53 CD69 CD7 CD96 CFL1 CHST11 CORO1A COTL1 CST7 CTSC CTSW CXCR4 CYBA DDIT4 DOCK10 EEF1A1 EMP3 ETS1 FCER1G FCGR3A FLI1 FYB1 FYN GAPDH GIMAP7 GNG2 GNLY GPRIN3 GZMA GZMB GZMH GZMK HCST HLA-A HLA-B HLA-C HLA-E ID2 IL12RB2 IL2RG IL32 IL7R INPP4B IQGAP2 ITGA4 ITGB2 ITM2A JAKMIP2 KLRB1 LAPTM5 LCP1 LGALS1 LTB LY6E MYO1F NFATC2 NKG7 PCED1B PFN1 PIK3R5 PLAC8 PLCB1 PPM1G PPP1R16B PPP2R2B PRF1 PRKCB PTMA PTPRC PTPRCAP RHOH RIPOR2 RPL21 RPL23A RPL3 RPL34 RPS18 RPS3A RPSA RUNX3 S100A4 SH3BGRL3 SKAP1 SLC9A9 SPOCK2 SPON2 SRGN ST6GAL1 STAT4 STEAP1B THEMIS TIMP1 TMSB10 VIM WIPF1 XPO5

Column: can-21-3836_suptable_5_suppst5.xlsx-DendriticCells-gene
Caption: Click here for additional data file
Genes (52): ABCG1 ACSM3 ALOX5 ARHGAP15 ARHGAP18 ARL15 ASAP1 CAMK1D CCDC88A CHN2 CHST11 DOCK10 DOCK8 ELMO1 FCGBP FMNL2 FRMD4A GLIPR2 GPCPD1 HCK IL1RAP IQGAP2 KCNMA1 KYNU LDLRAD4 LSAMP MARCHF1 MCF2L2 MCTP1 MITF MKRN3 MOB3B MSR1 MYO1F OLR1 PCED1B PDE4B PIK3R5 PLXDC2 PPARG PTPRC RBPJ SLC11A1 SLC8A1 STAC SYK TBXAS1 TPRG1 TRHDE TYMP UBE2E2 ZEB2

Column: can-21-3836_suptable_5_suppst5.xlsx-SmoothMuscle-gene
Caption: Click here for additional data file
Genes (253): A2M ABCC9 ACTA2 ACTB ACTG2 ADAM19 ADAMTS12 ADAMTS9 ADAMTSL3 ADARB2 ADGRB3 ADGRL2 ADGRL3 ADH1B AEBP1 AKAP12 ANGPT1 ANO1 ANTXR1 ARHGAP15 ARHGAP42 ARHGAP6 ASAP1 ATP10A ATP1B3 BACH2 BCL2 BGN BMPER BNC2 CACNA1C CACNA1D CACNA2D1 CACNB2 CALD1 CALR CCDC102B CCDC3 CCN2 CCN5 CDH13 CDH6 CNN1 CNTN4 COL1A1 COL1A2 COL21A1 COL3A1 COL4A1 COL4A2 COL5A1 COL5A2 COL5A3 COL6A1 COL6A2 COL6A3 COL6A6 COX4I2 COXFA4L2 CPE CPED1 CRIM1 CRIP1 CRISPLD2 CRYAB DACH1 DCN DES DKK3 DLC1 DOK6 DPYSL3 DTNA EBF1 ECRG4 EDIL3 EDNRA EGFL6 ELN EMILIN1 EMP1 EMP3 ENOX1 EPAS1 EPB41L2 ETS1 FAM13C FAM162B FAT3 FBLN1 FBN1 FBXL7 FGF14 FHL1 FN1 FRMD4A FYN GAPDH GJA4 GPC3 GPC6 GPX3 GRIA1 GRK5 GUCY1A1 GUCY1A2 GULP1 HES1 HEYL HMCN1 HPSE2 HSPA5 HSPB1 ID3 IGFBP5 IGFBP7 IL12RB2 INPP4B ITGA1 ITGA4 ITGA8 ITGBL1 ITIH5 KALRN KCNMA1 KCNQ5 KCTD16 LAMA2 LAMA4 LAMB1 LAMC3 LBH LDB2 LGALS1 LHFPL6 LMCD1 LPL LRRTM4 LTBP1 LURAP1L MAGI2 MAP1B MAP2 MCAM MEF2C MEIS1 MEIS2 MFAP4 MGP MOB3B MSRB3 MT-ND1 MXRA8 MYH10 MYH11 MYL9 MYLK NBL1 NCALD NDRG1 NEGR1 NIBAN1 NRCAM NRP1 PAG1 PALLD PCDH7 PCNA PCOLCE PDGFRB PDLIM3 PDZRN3 PDZRN4 PFN1 PKNOX2 PLAC9 PLCB1 PLCB4 PLCE1 PLCL1 PLEKHH2 PMP22 PPP1R14A PRDM6 PRELP PREX2 PRKCB PRKG1 PRR16 PRRX1 PRSS23 PRUNE2 PSAP PTGDS PTGIR PTMA PTN PTPRG RARRES2 RBMS3 RCAN2 RERG RGS5 RGS6 RNF152 ROBO1 ROBO2 RRAD RUNX1T1 RYR2 SAMD5 SCN7A SEMA5A SERPING1 SETBP1 SGIP1 SLC8A1 SLIT3 SOD3 SORBS1 SOX5 SPARC SPARCL1 STAT4 SYNPO2 SYTL2 TAGLN TBX2 TBX5 TCF21 TCF4 TFPI THBD THBS1 THY1 TIMP1 TIMP3 TM4SF1 TNC TNFRSF21 TPM2 TRPC6 TUBA1A TUBB UACA UNC5C VIM WWTR1 ZEB1 ZEB2 ZFPM2 ZNF385D ZNF521

Column: can-21-3836_suptable_5_suppst5.xlsx-Basal-gene
Caption: Click here for additional data file
Genes (85): ABCC3 ABI3BP ADGRB3 ANK3 ANOS1 ANTXR1 APOD ARHGAP42 ATP13A4 BCL11A BMPR1B CACHD1 CFH CHST9 CLU CNTN4 CNTN6 COL16A1 CP DDIT4 DNAH5 EFNA5 EGR1 ELAPOR1 ERRFI1 EYA2 FBLN1 FBXL7 FBXO32 FGFR2 FHOD3 FLRT3 FMO2 FOXP2 FRAS1 GDF15 GLIS3 GPC3 GPC6 HMCN1 HMGB3 IGFBP2 IGFBP7 IL33 INPP4B INSR ITGA2 KCNMA1 KIAA1217 KLK11 KRT15 LGR4 LHFPL6 LURAP1L MACROD2 MCTP1 MET MID1 MPPED2 NHS NPAS3 NRG1 NTN1 PLCL1 PPP2R2B PTPN13 RASSF6 RBMS3 S100A2 SEMA5A SERPINF1 SETBP1 SLC8B1 SOD3 SORBS2 SPOCK3 SULF1 SYT8 TFPI TMTC2 TP63 TRPC6 TSHZ2 TSHZ3 WWTR1

Column: can-21-3836_suptable_5_suppst5.xlsx-PlasmaCells-gene
Caption: Click here for additional data file
Genes (61): ADAM19 ADAM28 APOC1 ARHGAP15 B2M BCL2 BTG2 CD27 CD38 CD79A CEP128 CTSZ CXCR4 CYBA DERL3 EEF1A1 ELOB EMP3 ENAM FCRL5 FTL H2AC6 H2AZ1 HLA-B HLA-C HSP90B1 HSPA5 IGLL5 IL2RG IRF4 JCHAIN LGALS1 MEF2C MT-ND3 MZB1 PIM2 POU2AF1 PPIB PSAP PTMA RHOH RNASE1 RPL21 RPL23A RPL3 RPL34 RPS18 RPS3A RPSA S100A4 SETBP1 SRGN SSR4 ST6GAL1 STEAP1B TIMP1 TMSB10 TNFRSF17 TSHZ2 WFDC2 XBP1

Column: can-21-3836_suptable_5_suppst5.xlsx-LymphaticEndothelium-gene
Caption: Click here for additional data file
Genes (167): ADGRF5 ADGRL2 ADM AFAP1L1 AKAP12 ANGPT2 ANXA1 ANXA2 ARHGAP29 ARHGAP6 ASAP1 ATP2B1 CALCRL CALD1 CAVIN2 CCDC141 CCDC80 CCL21 CCN2 CD247 CD36 CDH13 CFL1 CLDN5 CLU CNKSR3 CNTNAP3B COLEC12 CREB5 CSGALNACT1 DIPK2B DPP4 DPYSL3 DYSF EBF1 ECSCR EDNRB EGFL7 ELMO1 ELN EPB41L2 EPHX1 ETS1 FABP4 FABP5 FAM13C FBXL7 FGF13 FLI1 FLRT2 FLT4 FN1 FRMD6 GALNT18 GAPDH GAS7 GIMAP7 GJA1 GLIS3 GLUL GNG11 GRAPL GRK5 GUCY1A1 HECW2 HLA-A HSPA5 HSPA8 HSPB1 HYAL2 IFIT3 IGF1 IGFBP5 IGFBP7 IL32 INPP4B JUN KALRN KIF26B KLHL4 LAMA4 LDB2 LGALS1 LHFPL6 LY6E LYVE1 MARCKSL1 MMRN1 MSRB3 MT-CO2 MT2A MYH11 NDRG1 NFATC2 NHERF2 NNMT NPAS3 NRG3 NRP2 NRXN3 NTN1 NTS NUPR1 PDE1A PDE7B PDLIM3 PDPN PIEZO2 PKHD1L1 PLA2G1B PLCB1 PLCB4 PLCE1 PLEKHG1 PLOD2 PLPP1 PODXL PRDX1 PRELP PREX2 PRKG1 PROX1 PRSS23 RAMP2 RAPGEF4 RASGRP3 RELN RHOJ RPS3A RUNX1T1 S100A10 SEMA3A SEMA3D SEMA6A SETBP1 SGIP1 SH3RF3 SNTG2 SPAG16 ST6GALNAC3 STXBP6 SUGCT TCF4 TENM3 TFF3 TFPI TGFB2 TGFBR3 THBD THSD7A TIMP1 TLL1 TM4SF1 TMEM100 TNFSF10 TSHZ2 TSPAN5 TTN TUBA1B TUBB VAV3 VIM WWTR1 ZEB1 ZFPM2 ZNF385D ZNF521

Column: can-21-3836_suptable_5_suppst5.xlsx-Neuroendocrine-gene
Caption: Click here for additional data file
Genes (81): ADGRL3 AGBL4 ANK2 BCL2 CACNA2D1 CACNB2 CADM1 CADM2 CAMK1D CHN2 CNKSR3 CNTNAP3B CPE DACH1 DCLK1 DLG2 DPP10 ELAPOR1 EPHA3 EPHA4 FLT4 GALNT13 GALNT18 GRIK2 GRP HDAC9 HSP90AA1 IGFBP5 JAKMIP2 KCNB2 KCND2 KCNIP4 KCNMB2 KCNQ5 KCTD8 LHFPL6 MAGI2 MAP1B MAP2 MAPK10 MEIS2 MMP16 NALF1 NCALD NEBL NEGR1 NLGN1 NPAS3 NRG1 PCDH9 PCSK1N PDE4D PDZRN3 PIEZO2 PLCB4 PLCL1 PROX1 PTPN13 RAPGEF4 RCAN2 RGS7 RIMS1 RIMS2 ROBO1 RUNX1T1 SDK1 SETBP1 SLC8A1 SMOC2 SNTG2 SOD3 SORBS2 SOX5 SYN3 SYT1 TENM3 TFF3 TMEM108 TMEM132D TMEM178B TOX

Column: can-21-3836_suptable_5_suppst5.xlsx-BCells-gene
Caption: Click here for additional data file
Genes (129): ACTB ADAM19 ADAM28 AFF3 ALOX5AP ANGPTL1 APBB1IP ARHGAP15 ARHGDIB B2M BACH2 BCL11A BCL2 BIRC3 BLK CAMK1D CD1C CD2 CD37 CD48 CD52 CD53 CD69 CD74 CD79A CD79B CLNK CORO1A COTL1 CPED1 CR1 CSGALNACT1 CTSH CTSS CXCL13 CXCR4 CYBA DOCK10 EBF1 EEF1A1 ELMO1 EMP3 FCRL1 FDCSP FGD2 FLI1 GAPDH GNG2 GPR183 GRAPL GZMB H2AZ1 HDAC9 HLA-A HLA-B HLA-C HLA-DPA1 HLA-DPB1 HLA-DQA1 HLA-DQA2 HLA-DQB1 HLA-DQB2 HLA-DRA HLA-DRB1 HLA-DRB5 HLA-E IGLL5 IL2RG IRF4 ITGA4 ITGB2 KCNQ5 KYNU LAPTM5 LCP1 LGALS1 LTB LY86 MARCHF1 MEF2C MS4A1 MT-ND3 NFATC2 NUPR1 PAG1 PCED1B PCOLCE2 PFN1 PIK3R5 PLAC8 PLEKHG1 PLPP1 PRKCB PTMA PTPRC PTPRCAP RHOH RIPOR2 RPL21 RPL23A RPL3 RPL34 RPS18 RPS3A RPSA RUNX3 S100A4 SAMSN1 SELL SETBP1 SLC9A9 SNX10 SSPN ST6GAL1 ST8SIA4 STEAP1B SYK SYT1 TCF4 TFEC TIMP1 TMSB10 TTN VAV3 WDFY4 WIPF1 XPO5 ZEB1 ZEB2
